Paper: PMC5294460
Gene lists read by software from the paper's tables and supplementary files (Rummagene). Names were converted to human gene symbols, whatever the organism studied; row order is not kept.

Column: srep42048.nxml--Nearest_Gene_Name
Caption: plots were shown in Fig. 2C for BW and Fig. 2D for pH value. **Table 3**  Significant genes identified for BW and pH value traits by gene-based GWAS methodSLIT2NCAPGPAPPA2LCORLnovel geneFAM184BFAM13AMED28MUC20LAP3DCAF16KCNIP4CD101TPM1S100A10
Genes (5): LCORL, FAM184B, NCAPG, LAP3, S100A10

Column: srep42048.nxml--Gene_symbol
Genes (14): MED28, LAP3, DCAF16, FAM184B, FAM13A, PAPPA2, LCORL, TPM1, KCNIP4, SLIT2, MUC20, NCAPG, S100A10, CD101
